Paper: PMC13744756
Source: Rummagene, which extracts columns of genes from supplementary tables. Genes are given as human symbols even where the study used another organism, and not in the table's order.

Column: Supplementaryfile1.pdf-4-IFNGR2
Genes (5): SCAF4, ITSN1, PAXBP1, TIAM1, HUNK

Column: Supplementaryfile1.pdf-6-Unnamed_1
Genes (5): RIPK4, TRAPPC10, DIP2A, SIK1, COL6A1

Column: Supplementaryfile1.pdf-7-TMPRSS2
Genes (5): PCBP3, ADARB1, MCM3AP, PDE9A, C2CD2
